Paper: PMC9817270
Source: Rummagene, which extracts columns of genes from supplementary tables. Genes are given as human symbols even where the study used another organism, and not in the table's order.

Column: 12885_2022_10492_MOESM5_ESM.docx-0-TCGA_database_1
Caption: < 0.001; CGGA cohort: r2 = 0.426, P < 0.001 (Fig. 5A, B, Table **S3**)  Additional file 5: Table S3. Correlation analysis of TANs levels with apoptotic-related genes in dataset of TCGA and CGGA, respectively
Genes (11): BIRC3, CASP10, CSF2RB, FAS, IL1A, IL1B, MYD88, PIK3CD, PIK3CG, TNFRSF10C, TNFRSF10D

Column: 12885_2022_10492_MOESM6_ESM.docx-0-TCGA_database_1
Caption: < 0.001; CGGA cohort: r2 = 0.542, P < 0.001 (Fig. 5C, D, Table **S4**)  Additional file 6: Table S4. Correlation analysis of TANs levels with neutrophils function-related marker genes in dataset of TCGA and CGGA, respectively
Genes (16): AGTR1, ARG1, CD200R1, CD86, CXCR1, CXCR4, IFNAR1, LILRB2, MMP9, PDGFB, PILRA, PROK2, S100A8, S100A9, TGFBR1, TNFSF10
